Paper: PMC4064986
Source: Rummagene, which extracts columns of genes from supplementary tables. Genes are given as human symbols even where the study used another organism, and not in the table's order.

Column: pone.0100191.s001.doc-0-Gene
Caption: (PCR), using primers specific to the candidate genes that had the resulting discordant SNVs/Indels (**Table S1**)  Primer sequences used for the 15 variant validations. (DOC)  Click here for additional data file
Genes (15): ARHGAP11A CAMLG CCT5 ELK3 FAF2 INO80E KRTAP7-1 NCKAP1L NEFL OVGP1 RICTOR SBK3 TTN ZNF557 ZNF649
